Paper: PMC10996446
Gene lists read by software from the paper's tables and supplementary files (Rummagene). Names were converted to human gene symbols, whatever the organism studied; row order is not kept.

Column: SYB2-18-55.nxml-TABLE_1-Gene
Genes (42): ACTB ACTN4 ATP7A ATP7B CAPZB CD2AP CDKN2A DBT DLAT DLD DLST DSTN FDX1 FLNA FLNB GCSH GLS GYS1 INF2 IQGAP1 LIAS LIPT1 LIPT2 LRPPRC MTF1 MYH10 MYH9 MYL6 NCKAP1 NDUFA11 NDUFS1 NFE2L2 NLRP3 NUBPL PDHA1 PDHB PDLIM1 RPN1 SLC31A1 SLC3A2 SLC7A11 TLN1
